Paper: PMC10250389 (part 2 of 2)
Gene lists read by software from the paper's tables and supplementary files (Rummagene). Names were converted to human gene symbols, whatever the organism studied; row order is not kept.

Column: 41419_2023_5869_MOESM6_ESM.xlsx-WXC-C3_annotation-SYMBOL
Caption: Dataset 3
Genes (1775): AACS, AAK1, AARS1, AASDH, ABCA2, ABCB10, ABCB5, ABCB9, ABCC12, ABHD12, ABHD4, ABLIM1, ABR, ABTB2, ACAD9, ACAN, ACD, ACE, ACHE, ACOX3, ACSF3, ACSL5, ACSS1, ACTL6B, ACTR3B, ACVR2A, ADAM15, ADAM2, ADAM23, ADAMTS18, ADAMTS6, ADAMTS7, ADAMTSL1, ADAMTSL3, ADAR, ADCK5, ADCY7, ADCY9, ADD2, ADD3, ADGRB1, ADHFE1, ADPGK, ADPRS, ADRB1, ADSS1, AEBP2, AFAP1L2, AFF1, AFF3, AFF4, AGAP2, AGK, AGPAT2, AGTR2, AHCTF1, AHDC1, AIFM2, AK6, AKAP6, AKAP7, ALDH18A1, ALDH2, ALOXE3, ALS2, AMBP, AMD1, AMFR, AMN, AMZ1, ANAPC10, ANGPTL8, ANK3, ANKDD1A, ANKLE2, ANKRD27, ANKRD31, ANKRD44, ANKRD55, ANKRD6, ANKS1B, ANKS6, ANO1, ANO4, ANO8, ANP32B, ANP32E, ANXA4, AOPEP, AP1G1, AP1M2, AP2B1, AP5S1, APBB3, APH1B, AQP6, ARF6, ARFGAP3, ARHGAP23, ARHGAP27, ARHGDIA, ARHGEF1, ARHGEF7, ARID1A, ARID3A, ARID5B, ARIH1, ARL16, ARL4C, ARL6IP4, ARMH3, ARPC1B, ARPC2, ARPP21, ARRDC3, ASAP2, ASB6, ASCC1, ASCL2, ASTN2, ASXL1, ATF1, ATG16L1, ATG2B, ATG4B, ATL3, ATN1, ATP13A2, ATP1A3, ATP1B1, ATP6V0C, ATP6V1D, ATP9A, ATP9B, ATRIP, ATXN2, ATXN2L, AUH, B4GALT2, B4GALT4, BAG5, BAMBI, BANF2, BAP1, BAZ2B, BBLN, BBS1, BCAP29, BCAR3, BCAS4, BCAT1, BCL10, BCL2L2, BCL6, BCL7B, BDP1, BECN1, BEND3, BET1, BFSP1, BHLHE23, BICD2, BLOC1S5, BNC1, BNIP1, BOD1, BORCS8-MEF2B, BPTF, BRCA1, BRCA2, BRINP1, BRMS1, BRPF1, BRWD1, BSPH1, BUD23, C12orf42, C12orf75, C14orf39, C19orf12, C1D, C1orf35, C2CD5, C3orf80, C5AR2, C8orf33, C9orf40, C9orf78, CAAP1, CACNA2D1, CACNG4, CACTIN, CALM1, CALM3, CALN1, CAMKMT, CAPN12, CAPN15, CAPRIN1, CAPRIN2, CAPSL, CARM1, CASP10, CATSPERD, CATSPERE, CATSPERG, CAVIN1, CBFA2T2, CBLB, CBLIF, CBLN2, CCDC106, CCDC110, CCDC117, CCDC124, CCDC171, CCDC180, CCDC195, CCDC196, CCDC200, CCDC30, CCDC34, CCDC57, CCDC61, CCDC77, CCDC85C, CCDC86, CCL8, CCNE1, CCNF, CCNK, CCNL1, CCSER1, CCT3, CCT4, CCT6B, CD163L1, CD2BP2, CD63, CD7, CDADC1, CDC123, CDC14B, CDC34, CDC42EP2, CDC42EP4, CDCA5, CDH12, CDH22, CDK1, CDK11A, CDK11B, CDK17, CDK2AP2, CDK5R1, CDK5RAP2, CDKAL1, CDKL3, CDKN1A, CDS2, CEACAM19, CEBPA, CEBPD, CEBPG, CELF5, CENPV, CENPW, CEP128, CERS4, CFAP263, CFAP410, CFD, CFDP1, CHCHD10, CHGB, CHKA, CHLSN, CHMP1B, CHMP4B, CHN2, CHRM3, CHRM4, CHRNA7, CHSY1, CIAO1, CIB2, CIC, CIMIP4, CIRBP, CISD3, CIZ1, CKAP5, CLDN7, CLEC1A, CLEC4A, CLIP2, CLK1, CLN8, CLPTM1, CLPTM1L, CLTCL1, CMC1, CMTM3, CMTR1, CNBD1, CNBD2, CNN2, CNNM1, CNNM2, CNOT3, CNTNAP2, COG5, COL27A1, COL5A1, COLGALT1, COMMD1, COPS8, COQ7, CORO2B, CORO7, COX5A, CPAMD8, CPEB1, CPEB3, CPNE2, CPNE7, CRCP, CREBBP, CREM, CRHBP, CRIM1, CRIPT, CRPPA, CRTC3, CRYBG3, CS, CSGALNACT1, CSMD1, CSMD3, CSNK1D, CSNK1G2, CSRNP2, CSTF2T, CTBP1, CTC1, CTCF, CTDP1, CTHRC1, CTNNA1, CTSL, CTSZ, CUL2, CUL3, CUX2, CWC25, CWF19L1, CYB5D2, CYB5R3, CYP24A1, CYP2A6, CYP46A1, CYS1, DAB2IP, DACT3, DAD1, DAGLB, DALRD3, DAZAP1, DBX1, DCAF12, DCAF6, DCDC2C, DCTN5, DDC, DDX19A, DDX49, DDX55, DDX56, DEAF1, DECR1, DEDD, DENND11, DENND3, DENND5B, DGAT1, DGKE, DHRS1, DHRS12, DHX32, DHX35, DHX40, DIS3L2, DLGAP2, DMTF1, DNAH10, DNAH9, DNAJA2, DNAJB12, DNAJB2, DNAJC25, DNAL1, DNM1, DNMT3A, DNTTIP1, DOP1A, DOT1L, DPEP2, DPH3, DPH7, DPP6, DPYSL2, DROSHA, DTWD2, DUS2, DUS4L, DUSP11, DYNC1LI1, DYNLL2, DYRK1B, DZANK1, EBF2, EBF3, EBF4, ECD, ECI1, ECPAS, EDF1, EDIL3, EEF1D, EEF2, EEF2K, EFNA5, EFR3A, EFTUD2, EGFL7, EGLN1, EGLN2, EGLN3, EHMT1, EIF2S2, EIF3J, EIF4A1, EIF5B, ELF2, ELK4, ELMO1, ELP1, ELP5, EMC3, EMC4, EMC7, EMILIN2, EN1, ENC1, ENDOG, ENDOV, EPB41L3, EPB41L4A, EPB41L4B, EPHA4, EPHA7, EPHX2, EPM2AIP1, EPOP, ERBB2, ERC1, ERCC4, ERCC5, ERCC6L2, ERFE, ERGIC2, ERMARD, ERRFI1, ERVV-2, ESPNL, ESYT2, ETV6, EVL, EXOC3L2, EXOC4, EXOC6, EXOSC6, EXOSC7, EXOSC9, FAAP100, FABP5, FAF1, FAH, FAHD2A, FAM107A, FAM110A, FAM111A, FAM120A, FAM135B, FAM149B1, FAM163A, FAM163B, FAM168B, FAM171A1, FAM199X, FAM219A, FAM240B, FAN1, FANCA, FANCD2, FANCM, FANK1, FAR1, FASN, FASTKD4, FAT1, FAXDC2, FBH1, FBXL19, FBXL6, FBXO22, FBXO45, FBXW11, FBXW2, FBXW4, FBXW5, FBXW8, FBXW9, FCGBP, FCSK, FDXR, FECH, FER1L6, FGD4, FGF8, FIBCD1, FIBP, FIGN, FILIP1L, FJX1, FKBP5, FKBP8, FKBP9, FLT3LG, FLT4, FMN1, FMN2, FMNL1, FMNL2, FNTB, FOXK1, FOXK2, FOXP2, FOXRED1, FPGS, FRMD5, FRS2, FRS3, FSIP2, FSTL5, FUS, FUT8, FZD1, GABARAP, GABARAPL2, GABBR2, GABRA1, GABRA5, GABRR2, GADD45A, GALC, GALK1, GALNT10, GALNT13, GAN, GAS1, GAS7, GATD1, GBGT1, GCC1, GCH1, GDF15, GET1, GET4, GFER, GHR, GINS1, GJC1, GJD2, GK5, GLB1, GLI3, GLOD4, GLTPD2, GMEB2, GMPPB, GNA12, GNA13, GNA14, GNAI1, GNAL, GNAQ, GNE, GNG13, GOLGA1, GPAM, GPATCH2, GPCPD1, GPHA2, GPR137B, GPR137C, GPR156, GPR160, GPRC5B, GPS1, GPSM3, GPX4, GRB10, GREB1, GRIN1, GRWD1, GSDME, GSK3A, GSR, GSTM4, GSTM5, GTF2H3, GTF2I, GTF3C2, GTF3C4, GTPBP10, GTPBP3, GUK1, GYS2, GZF1, HACD1, HAGH, HAO1, HAPLN2, HAUS2, HAUS5, HAUS7, HCN1, HDAC11, HDAC6, HECW2, HELZ2, HERC4, HERPUD2, HEXIM1, HGF, HGH1, HIRA, HIVEP2, HK2, HMG20A, HMGCLL1, HMGCR, HMX3, HNF1B, HNRNPA3, HNRNPLL, HOMER2, HOXC13, HPS4, HPS6, HR, HRAS, HSD17B6, HSF2BP, HSPA12A, HSPB9, HSPD1, HTATIP2, HTATSF1, HTR7, HTRA1, HYCC2, ICAM2, ICAM5, ICE1, ICE2, ICOS, IDE, IDH3B, IDS, IFI27L2, IFNL2, IFT74, IGDCC4, IGF2BP1, IGF2BP2, IGFBP3, IGFL4, IGHMBP2, IGSF8, IKZF2, IL16, IL17RA, IL2RA, IL7R, IMMP2L, IMPG2, INCENP, ING1, ING4, INPP5A, INPP5E, INSL3, INSR, IP6K2, IPMK, IPO11, IPO7, IPPK, IQCJ-SCHIP1, IQGAP3, IQSEC1, IREB2, IRS1, ISCU, ISM1, ISOC2, IST1, ITGA2, ITGB5, ITM2C, ITPRID1, IVNS1ABP, JADE1, JADE2, JAZF1, JCAD, JMJD1C, JMJD6, JTB, JUND, KALRN, KANSL1, KANSL1L, KANSL3, KAT14, KAT6A, KAT6B, KCNB1, KCNE4, KCNG3, KCNIP3, KCNK1, KCNK9, KCNQ2, KCNT2, KCTD15, KCTD8, KDM2B, KDM3B, KDM5A, KDM6B, KDM8, KHDRBS3, KHK, KIAA1671, KIDINS220, KIF26A, KIF3C, KIFC3, KIRREL2, KLC1, KLF14, KLF2, KLHDC4, KLHL42, KLRD1, KLRK1, KMT2A, KMT2B, KMT2C, KMT5B, KPNA1, KPTN, KRT31, KRTDAP, LAMA5, LAMC3, LANCL1, LANCL2, LARP1B, LARP6, LBR, LDAH, LECT2, LEMD2, LEMD3, LGALS7B, LHFPL2, LHFPL3, LHFPL5, LHX3, LIAS, LIFR, LIMK1, LIN52, LIN7B, LINGO1, LIPM, LITAF, LLGL1, LMBR1, LONP1, LONRF2, LPAR1, LPIN1, LPO, LPP, LRIG1, LRMDA, LRP1B, LRP3, LRRC14, LRRC24, LRRC37A3, LRRC40, LRRC58, LRRC59, LSM2, LSM8, LTBP1, LTBP4, LUC7L3, LY6H, LYVE1, LYZL1, MACROD1, MACROD2, MAD1L1, MAD2L2, MAFA, MAFK, MAGI2, MAGOH, MAGOHB, MALSU1, MAML3, MAP1LC3BP1, MAP3K10, MAP3K2, MAP3K21, MAP3K7, MAP4K2, MAP6, MAPK10, MAPK1IP1L, MAPKAPK3, MAPKAPK5, MARK2, MARK3, MARVELD2, MAU2, MAZ, MBNL1, MCF2L2, MCM6, MCRIP2, MCTP1, MDH1B, MECR, MED11, MED15, MED27, MED9, MEGF8, MELK, MEOX1, METTL16, METTL25, METTL8, MFN2, MFSD1, MGAM, MGAT4C, MGAT5B, MIA2, MIA3, MIB2, MIDEAS, MIDN, MIER2, MIF4GD, MIMS2, MIOS, MISP, MKI67, MKLN1, MLEC, MLLT1, MMP28, MMRN2, MOBP, MORF4L1, MOV10, MPG, MPP3, MPRIP, MPZ, MRNIP, MRPL2, MRPL34, MRPL4, MRPL41, MRPL49, MRPL55, MRPL9, MRPS26, MSH2, MSR1, MT4, MTCH2, MTDH, MTG2, MTHFSD, MTMR12, MTSS2, MTX2, MUL1, MXRA8, MYBL2, MYH10, MYH15, MYNN, MYO15B, MYO1D, MYO3A, MYO5A, NAA30, NAA40, NAALADL2, NADK2, NAF1, NALF2, NAT10, NAT2, NAV2, NCAN, NCBP2, NCK2, NCLN, NCOA2, NCOA6, NCOR2, NCS1, NDC80, NDUFA10, NDUFB6, NDUFS7, NDUFV2, NEB, NEBL, NECAB3, NECTIN3, NEK10, NEK7, NELFA, NFE2L2, NFIB, NFIC, NFIX, NFKB2, NFKBIA, NFS1, NFX1, NIN, NINL, NIPA1, NIPA2, NIPSNAP2, NKX2-5, NLE1, NLRP11, NMI, NOC4L, NOL10, NOLC1, NOS1AP, NPAS1, NPAS3, NPEPPS, NPHP1, NPS, NPTN, NRARP, NRBP1, NRDC, NRG1, NRG3, NRTN, NSD1, NSD3, NSF, NSMAF, NSMCE2, NSMCE3, NSUN6, NTMT1, NTN4, NTSR1, NUBPL, NUDT18, NUDT19, NUDT5, NUFIP1, NUFIP2, NUP133, NUP153, NUP155, NUP160, NUP210L, NUP214, NUP42, NUP85, NXF1, OAT, OBSL1, OCIAD2, ODC1, OGFR, OR2K2, ORMDL3, OSBPL5, OSBPL6, OSBPL8, OSBPL9, OSGIN2, P3H2, P3H3, PABIR1, PABPC1, PACS1, PACSIN2, PAFAH1B1, PAK1IP1, PALS1, PAQR9, PARD3, PARD3B, PARD6B, PARP10, PARP11, PARP12, PCDH1, PCDH15, PCIF1, PCMTD1, PCNX2, PCOLCE2, PCSK4, PCSK6, PDCD6IP, PDCD7, PDE1A, PDE4D, PDE7A, PDE8A, PDHA1, PDHX, PDSS2, PECAM1, PEF1, PELP1, PEMT, PEX10, PFAS, PFN2, PGAM1, PGAM4, PGGT1B, PGS1, PHACTR3, PHF12, PHF2, PHF20L1, PHLDA3, PHLPP1, PHYHD1, PHYKPL, PIDD1, PIGG, PIGT, PIGU, PIM3, PINX1, PIP4K2A, PIP5KL1, PISD, PITHD1, PITPNA, PITRM1, PLAAT3, PLBD2, PLCB1, PLCH1, PLCL2, PLEC, PLIN3, PLOD2, PLS1, PLSCR3, PLSCR4, PLXNA4, PMS1, PNMA1, PNPLA2, PNPLA6, PNPLA8, POC5, POFUT3, POFUT4, POGK, POGZ, POM121, POP4, POU2F1, POU2F2, POU6F2, PPAN, PPDPF, PPHLN1, PPIF, PPIG, PPIL4, PPIL6, PPIP5K2, PPM1A, PPM1L, PPOX, PPP1CB, PPP1R16A, PPP1R16B, PPP1R35, PPP2R1A, PPP2R2B, PPP2R2D, PPP2R3B, PPP2R5E, PPP3CC, PPP3R1, PPP4R3A, PRAM1, PRC1, PRCC, PRDM2, PRELID2, PRELID3A, PRKAA2, PRKACG, PRKAG2, PRKCQ, PRKD1, PRKD3, PRKDC, PRKG1, PRKRIP1, PRMT1, PRMT2IP, PRMT3, PROSER1, PRPF19, PRPF31, PRPF6, PRPF8, PRPS1, PRR12, PRR7, PRRC2B, PRRG4, PRRX2, PRSS16, PRSS23, PRXL2C, PSD3, PSG3, PSKH1, PSMA7, PSMB2, PSTK, PTDSS2, PTGES2, PTMA, PTOV1, PTP4A3, PTPN12, PTPN18, PTPN4, PTPRD, PTPRJ, PTPRO, PTPRT, PUM1, PURB, PVR, PWP1, PXDNL, PYGO2, QSER1, QSOX1, QTRT2, R3HCC1, RAB11FIP3, RAB11FIP5, RAB17, RAB24, RAB2A, RAB35, RAB37, RAD18, RAD51B, RAE1, RAI14, RALGAPA1, RALGPS1, RANBP2, RANBP6, RAP1B, RAPGEF5, RASA1, RASA2, RASAL2, RASIP1, RBFOX1, RBL1, RBM15B, RBM17, RBM18, RBM19, RBM22, RBM42, RBPMS, RBPMS2, RCE1, RCN3, RCOR1, RDH12, RDX, RECQL4, RECQL5, RESF1, REV1, RFC1, RFFL, RFX3, RFX4, RGR, RGS7BP, RHOBTB3, RHPN2, RILPL1, RIMS4, RINL, RIPK2, RLF, RMDN3, RNASEH1, RND3, RNF103, RNF130, RNF138, RNF139, RNF141, RNF166, RNF181, RNF19A, RNFT2, RNGTT, RNH1, RNPS1, ROCK2, ROMO1, RORA, RPH3A, RPL23, RPL24, RPL6, RPL8, RPLP1, RPP25, RPRML, RPS19, RPS2, RPS6KA1, RPS6KA5, RPS6KB2, RPS8, RPSA, RPTOR, RPUSD2, RRAGC, RRBP1, RRM1, RRP1, RRP15, RTF2, RTN4RL1, RXRA, SALL4, SAMD11, SAMD12, SAMD4A, SANBR, SAP130, SCAF11, SCAI, SCAND3, SCN7A, SCRT1, SCUBE2, SDE2, SDK2, SEC13, SEC14L5, SEC16B, SEC62, SECISBP2, SEL1L2, SELENOS, SEMA3A, SEMA3E, SENP3, SENP5, SENP8, SEPHS1, SEPTIN9, SERP1, SETD1B, SEZ6L2, SFMBT2, SFN, SFT2D3, SFXN4, SFXN5, SGCZ, SGTA, SH2D3C, SH3GLB2, SH3TC1, SHARPIN, SHB, SHC2, SHISA9, SHTN1, SIKE1, SINHCAF, SIVA1, SKIC2, SKIC8, SKIDA1, SKIL, SKOR1, SLC15A4, SLC20A1, SLC22A12, SLC22A24, SLC22A5, SLC22A9, SLC25A10, SLC25A16, SLC25A41, SLC25A51, SLC25A53, SLC26A11, SLC26A2, SLC27A4, SLC27A5, SLC2A3, SLC33A1, SLC35B1, SLC35E1, SLC35F4, SLC35F5, SLC39A10, SLC39A14, SLC40A1, SLC43A2, SLC52A3, SLC6A15, SLC71A2, SLC7A5, SLC9A8, SLC9B1, SLCO3A1, SLF2, SLIT3, SMARCA4, SMARCC1, SMARCD3, SMG1, SMG5, SMNDC1, SMO, SMOX, SMU1, SMURF2, SNAPC5, SNF8, SNRPC, SNX10, SNX18, SNX19, SNX24, SNX29, SORCS3, SOX12, SOX18, SOX6, SPACA9, SPAG1, SPAG16, SPAG9, SPATA16, SPATA31F3, SPC24, SPHK2, SPIDR, SPINK4, SPOCK1, SPRED1, SPRY2, SPTBN4, SPTLC1, SQSTM1, SRRM2, SRRM3, SRRT, SRSF5, SRSF7, SRSF9, SS18L1, SSBP4, SSNA1, SSU72, SSUH2, SSX2IP, ST18, ST3GAL3, ST8SIA1, STAM, STEAP2, STEAP3, STK16, STMN1, STMN3, STRN, STX18, SULT1C4, SUN3, SUN5, SUPV3L1, SVIL, SYCP3, SYNC, SYNDIG1, SYNJ2, SYNM, SYNRG, SYT1, TAC3, TAC4, TAF11, TAMALIN, TARS2, TAS1R2, TBC1D22A, TBC1D8, TBC1D9B, TBCA, TBCD, TBCK, TBL1XR1, TBL3, TBPL1, TBX20, TBX21, TCERG1, TCF12, TCF3, TCF4, TCOF1, TDRD9, TENM4, TENT4A, TERB1, TET1, TEX22, TEX261, TFCP2L1, TFR2, TG, TGFA, TGFBR2, TGFBRAP1, TGIF2, TGM3, TGS1, THAP7, THOC1, THSD4, THSD7A, THUMPD1, TICAM1, TIGAR, TIMD4, TIMM13, TIPE3, TJP1, TJP3, TK2, TLN2, TM7SF2, TMED2, TMEM106B, TMEM121, TMEM132B, TMEM145, TMEM147, TMEM156, TMEM163, TMEM178B, TMEM18, TMEM181, TMEM183A, TMEM203, TMEM219, TMEM225B, TMEM230, TMEM237, TMEM238, TMEM244, TMEM250, TMEM39A, TMEM64, TMEM67, TMEM95, TMEM9B, TMOD1, TNFRSF10D, TNKS, TNNT2, TNPO1, TNR, TNRC6A, TOGARAM1, TOMM6, TOR1B, TP53, TP53BP2, TP53I11, TP53INP2, TPM2, TPR, TRADD, TRAF7, TRAK1, TRAM1, TRAP1, TRAPPC10, TRAT1, TRIAP1, TRIM28, TRIM46, TRIM65, TRIM8, TRIP11, TRIP12, TRMT10C, TRMT2A, TRMT5, TRMT61A, TRMT61B, TRMT9B, TRPM1, TRPM3, TRPM4, TRPM8, TRPS1, TRPV4, TRUB1, TSGA10IP, TSHZ2, TSHZ3, TSLIG2, TSN, TSNARE1, TSSC4, TTC21B, TTI1, TTLL11, TTLL5, TUBB4B, TUBD1, TUBGCP6, TUG1, TULP3, TUSC1, TUT7, TWF1, TYMP, UBAC1, UBALD1, UBALD2, UBAP2, UBE2D2, UBE2D3, UBE2E1, UBE2I, UBE2L5, UBE3A, UBL7, UBQLN1, UBR3, UBR4, UBTD1, UBXN2A, UCK1, UCK2, UGCG, UHRF2, UIMC1, ULBP3, ULK2, UNC50, UNK, UNKL, UPF2, UQCC4, URI1, USF2, USH1G, USO1, USP14, USP20, USP22, USP36, USP39, USP42, USP47, USP8, UTP18, UTP4, VAMP3, VCP, VCPKMT, VEPH1, VIM, VMA21, VPS13A, VPS13D, VPS37A, VPS37D, VPS9D1, VRK2, VSIG10, VSTM2L, WAC, WAPL, WARS1, WDHD1, WDR18, WDR24, WDR31, WDR4, WDR41, WDR75, WDR81, WDR91, WHR1, WIPI2, WIZ, WNK1, WNT8B, WRN, WTIP, WWOX, XAB2, XDH, XIRP2, XKR4, XPC, XPNPEP3, XPO1, XPO4, XPOT, XRN1, YPEL5, YTHDC2, YWHAE, ZBTB24, ZBTB35, ZBTB38, ZBTB8A, ZC3H13, ZC3H15, ZC3H18, ZC3H3, ZCCHC7, ZDHHC17, ZDHHC18, ZFAND2A, ZFAND5, ZFAT, ZFHX3, ZFP36L1, ZFP36L2, ZFP64, ZFP90, ZGRF1, ZIM3, ZMIZ2, ZMYND11, ZMYND8, ZNF12, ZNF133, ZNF140, ZNF177, ZNF180, ZNF181, ZNF200, ZNF217, ZNF23, ZNF230, ZNF248, ZNF26, ZNF263, ZNF266, ZNF285, ZNF287, ZNF319, ZNF324B, ZNF362, ZNF367, ZNF385B, ZNF385D, ZNF414, ZNF43, ZNF438, ZNF454, ZNF460, ZNF48, ZNF483, ZNF510, ZNF518A, ZNF532, ZNF536, ZNF551, ZNF554, ZNF564, ZNF571, ZNF576, ZNF581, ZNF614, ZNF628, ZNF639, ZNF652, ZNF653, ZNF655, ZNF665, ZNF687, ZNF7, ZNF723, ZNF730, ZNF778, ZNF789, ZNF79, ZNF792, ZNF805, ZNF829, ZNF83, ZNF839, ZNF843, ZNF875, ZNF883, ZSWIM8, ZZEF1

Column: 41419_2023_5869_MOESM1_ESM.docx-3-Antibodies
Caption: A549 cells (A549-ORI) with increasing doses of PTX to establish PTX-resistant cells (A549-PTX) (Fig. **S1A**)  Supplementary materials
Genes (13): CHD4, CTSL, EZH2, HDAC1, HDAC2, ING2, MTA1, RBBP4, RBBP7, SAP18, SAP30, SIN3A, SUZ12

Column: 41419_2023_5869_MOESM1_ESM.docx-4-Gene_name
Caption: A549 cells (A549-ORI) with increasing doses of PTX to establish PTX-resistant cells (A549-PTX) (Fig. **S1A**)  Supplementary materials
Genes (16): BRCA1, C3, CDC14B, CDK1, CDKN1A, GADD45A, ING4, MAD2L2, MRNIP, MSH2, PIDD1, SDE2, SPRED1, TRAP1, UIMC1, XPC

Column: 41419_2023_5869_MOESM7_ESM.xlsx-Date_Formatting-filtered
Caption: Dataset 4
Genes (10): BMP4, BMPR1B, FBXL6, FZD2, GADD45A, IL6ST, KAT14, ROCK2, SOX2, TBX3
